Paper: PMC11299856
Source: Rummagene, which extracts columns of genes from supplementary tables. Genes are given as human symbols even where the study used another organism, and not in the table's order.

Column: v1.xml-Table_XX_1-Protein
Genes (6): RDH11, RPE65, RDH5, RDH10, LRAT, RLBP1
